Source: Rummagene, which extracts columns of genes from supplementary tables. Genes are given as human symbols even where the study used another organism, and not in the table's order.

Genes (473): A2ML1 ABCA5 ACRBP ACSM1 ACTMAP ACYP2 ADAMTS7 ADGRG6 ADORA2B AKR1C2 AKR1C4 AKR1C8 AKR1D1 AMN1 ANAPC4 ANHX ANKAR ANKS6 ANP32D AP2B1 APH1B ARHGAP19 ARPC3 ARSD ASB3 ASB8 ATAD2B ATF3 BAGE3 BAGE4 BAGE5 BANF2 BMERB1 BPIFA2 BZW1 C12orf76 C19orf18 C20orf141 C4BPB C4orf51 CABP5 CALM2 CAMSAP1 CAP2 CAPNS1 CBR1 CCDC14 CCDC149 CCDC166 CCDC71L CCDC9 CD207 CD36 CD6 CDH4 CDYL CEACAM8 CFAP73 CHD2 CHFR CHMP3 CHRAC1 CLK4 CMIP CP CPA4 CPSF7 CRELD1 CSNK2A1 CUL2 CYP2C18 CYP2F1 DACT2 DDX19B DDX24 DEFA6 DGKD DHCR7 DHX29 DICER1 DNAAF5 DNAJC1 DOCK2 E2F5 EGR1 EHBP1 EID2B EID3 EIF2B2 EIF5A ELFN1 ELSPBP1 EMP3 EMSY EPDR1 ERBIN ERV3-1 ERVV-1 ERVV-2 F13B FAAH FABP6 FAM181A FAM47B FBXO27 FBXO3 FCN1 FGF1 FHAD1 FHIP2A FKTN GALNTL5 GBE1 GHITM GIMAP2 GNA12 GRHL1 GSDMC GTF3C3 H2BC11 H3C4 H3C8 HAO1 HCFC1 HNMT HNRNPF HNRNPL HNRNPUL1 HPCAL1 HSPA2 IFNB1 IFTAP IGFL4 IKZF3 IL36RN ITGAV ITPA JUNB KAT6A KCNJ18 KDM3A KGD4 KIF3B KLHL25 KLHL3 KPNA7 KRT2 KRTAP2-2 KRTAP20-1 KRTAP3-3 KRTAP4-12 LACTB LAT LCE3E LEUTX LGALSL LRRC59 LRRD1 LSM14A LSR LTBP4 LUC7L2 LYPD5 MAN2A1 MANBAL MAP10 MBOAT4 MGAT4A MGAT5B MID1 MKRN3 MOB1A MRFAP1L1 MSH6 MYNN MYO10 MYO19 MYO1B NAA50 NAP1L1 NBPF1 NDC1 NOS3 NQO1 NR1H4 NRBF2 NRBP2 NRG1 NUP85 OR10AD1 OR10H4 OR2AT4 OR2D3 OR2T1 OR4F6 OR4K2 OR4K5 OR5AK2 ORC2 PAK5 PARP12 PCDHA3 PCDHA6 PCDHB13 PCDHB2 PCDHB7 PCDHGA11 PCDHGA3 PCDHGA5 PCDHGA8 PCDHGB3 PCDHGB6 PCGF1 PDE4DIP PDE6D PDE6H PDE8A PEG3 PGD PGS1 PHOSPHO1 PLAAT5 PLD4 PLEKHA1 PLEKHA5 POLE4 PPFIA2 PPP1R13L PPP2R1A PRODH2 PROSER3 PRPF3 PRSS3 PRSS38 PSG6 PSG7 PSG9 PSMB6 PSMB7 PSMC4 PSMD14 PTGR1 PTPRQ PUM2 PUS1 RAB1A RABAC1 RAD17 RARRES2 RDH13 RDH14 RDX REC114 RFX3 RIMS4 RNASEL RND3 RNF19A RNF4 RPF2 RPS19 RPS29 RPSA2 SAE1 SAMD13 SCAF1 SCGB1C1 SCRN1 SDCBP2 SELENOS SERPINA9 SERTAD1 SFSWAP SFT2D2 SH3YL1 SHLD1 SHTN1 SIRPD SLC13A5 SLC25A35 SLC2A9 SLC35C1 SLC6A13 SLC9A4 SLFN11 SMIM8 SPATA31H1 SPDEF SPHK2 SPMIP4 SPX SRP54 ST6GALNAC6 SYDE1 SYT13 SYTL2 TAF7 TASOR2 TAX1BP3 TBC1D30 TCFL5 TDRD7 TES TEX22 TFEC TGIF2 THADA THEM4 THUMPD2 TIMD4 TM2D3 TMC2 TMED1 TMEM266 TMEM39A TNK1 TPM1 TRIM44 TRPC1 TRPM6 TSKS TSKU UBB UBC UBE2S UBE3A UEVLD UGDH UGT1A10 UGT1A4 UGT1A6 UGT1A8 UGT1A9 UHMK1 UQCC3 URI1 USP29 VN1R1 WFDC8 YPEL3 YTHDC2 ZFP30 ZFP69B ZFP82 ZIK1 ZIM3 ZMYM6 ZNF12 ZNF134 ZNF135 ZNF141 ZNF155 ZNF16 ZNF160 ZNF18 ZNF180 ZNF181 ZNF211 ZNF214 ZNF221 ZNF223 ZNF224 ZNF227 ZNF229 ZNF233 ZNF234 ZNF235 ZNF239 ZNF248 ZNF251 ZNF254 ZNF260 ZNF263 ZNF264 ZNF266 ZNF268 ZNF283 ZNF284 ZNF287 ZNF30 ZNF300 ZNF304 ZNF320 ZNF324B ZNF329 ZNF331 ZNF354C ZNF415 ZNF416 ZNF417 ZNF418 ZNF426 ZNF43 ZNF432 ZNF45 ZNF460 ZNF461 ZNF468 ZNF479 ZNF480 ZNF492 ZNF502 ZNF506 ZNF512 ZNF518A ZNF527 ZNF528 ZNF529 ZNF540 ZNF543 ZNF544 ZNF548 ZNF549 ZNF550 ZNF551 ZNF562 ZNF566 ZNF567 ZNF569 ZNF577 ZNF578 ZNF582 ZNF583 ZNF597 ZNF599 ZNF600 ZNF607 ZNF610 ZNF613 ZNF614 ZNF616 ZNF623 ZNF667 ZNF669 ZNF671 ZNF675 ZNF677 ZNF678 ZNF679 ZNF680 ZNF699 ZNF701 ZNF71 ZNF726 ZNF727 ZNF728 ZNF749 ZNF75A ZNF761 ZNF766 ZNF772 ZNF776 ZNF780B ZNF790 ZNF792 ZNF793 ZNF8 ZNF805 ZNF808 ZNF816 ZNF816-ZNF321P ZNF829 ZNF83 ZNF841 ZNF845 ZNF846 ZNF879 ZNF880 ZNF99 ZSCAN1 ZSCAN18 ZSCAN32 ZZEF1
Column: pone.0064954.s009.xls-DHMGs_list-Unnamed_5

Genes (804): AANAT AARSD1 AASS ABCA5 ABCA6 ABCA8 ABCA9 ACACA ACAN ACAP1 ACE ACKR3 ACOT12 ACOXL ACTL6B ADAM19 ADAMTS18 ADAMTS6 ADAMTS7 ADAP2 ADCY1 ADGRV1 AGTR1 AHSP AIPL1 ALDH1A2 ALKAL1 ALKAL2 ALOX12B ALOX15 ALOX15B ALOXE3 AMER2 AMER3 AMPH ANKFN1 ANKRD27 ANKRD34B ANKRD34C ANO4 AP2B1 APBA1 APPBP2 ARHGAP44 ARID3C ARMH4 ASAH2 ASCL1 ASGR2 ASIC1 ASIC2 ASPSCR1 ATF3 ATOH8 ATP1B2 ATP4A ATP6V1C2 AUTS2 AVPR1B B4GALNT3 BAALC BAIAP3 BCAS3 BCL11A BHLHE22 BHLHE41 BLMH BMP10 BMP2 BRINP3 BSPH1 BSPRY BTBD17 BTBD3 BTLA C1QL1 C1QTNF1 C1QTNF2 C1orf21 C2CD4B C7orf33 CA10 CA2 CA4 CACNA1C CACNB4 CACNG1 CACNG4 CACNG5 CADM3 CALB1 CALCB CALCR CANT1 CAPN14 CAPSL CARD14 CASP14 CBX1 CBX2 CCDC178 CCDC42 CCDC43 CCDC60 CCKBR CCL1 CCL11 CCL13 CCL14 CCL15 CCL16 CCL18 CCL23 CCL3 CCL4 CCL7 CCL8 CCM2L CCND2 CCR7 CCT6B CD1D CD22 CD300E CD300LB CD300LD CD300LF CD302 CD79B CDC50B CDK6 CDKN1C CDO1 CEACAM21 CEACAM4 CEACAM5 CELF2 CELF6 CEMIP CEP112 CFAP161 CHAT CHGB CHN2 CHRNA2 CHRNA3 CHRNA7 CHST1 CHST2 CHST8 CHST9 CLC CLIC5 CLIC6 CLUL1 CLXN CNFN CNTN4 COL15A1 COL1A1 COL2A1 CORO2B CPED1 CR2 CREB5 CREG2 CRISPLD1 CRLF1 CRTAC1 CSH2 CT55 CTNNA3 CTNND2 CYP26B1 CYP27B1 CYP2A13 CYP2A6 CYP2B6 CYP2E1 CYS1 DACT1 DBH DBX1 DBX2 DDX52 DEFA4 DEFB125 DGKG DHRS13 DHX40 DIRAS2 DLC1 DLGAP2 DLL3 DLX3 DLX4 DLX6 DMBT1 DMKN DMRTA1 DNAH11 DNAH2 DNAH9 DNAI2 DNTT DPH1 DPP10 DPYSL3 DRD3 DRGX DUSP3 DYNLL2 EBF2 EFCAB3 EFEMP1 EFNA3 EFNB3 EGFLAM EGR3 EIF4E3 ELAC2 ELSPBP1 EMILIN2 EML5 EML6 EMX1 ENPP7 EPHA4 EPHA6 EPN3 EPOP EPPIN ERICH1 ESR1 ESRRG ESX1 FADS6 FAM117A FAM120B FAM131B FAM171A2 FAM174B FAM181B FAM20A FAM47E FAM78B FBXO39 FGF10 FGF14 FGF20 FGF23 FGF9 FIGLA FLRT2 FLT1 FMOD FN3K FN3KRP FOLR2 FOSB FOXI3 FOXP2 FRMPD2 FSTL4 FXYD7 GABRB2 GADL1 GALNT8 GALNT9 GALR2 GAS2 GAS7 GBX1 GCGR GFAP GFRA1 GH2 GLDN GOLGA6L6 GOLGA8A GPATCH2L GPC3 GPC4 GPR158 GPR179 GPR50 GPR85 GRAP2 GRB2 GREB1 GRIN2C GRM3 GRM8 GSDMA GSX2 GUCY2D H3-3B HAND1 HAP1 HCK HCN4 HDAC5 HEATR9 HECW1 HEMGN HES7 HEY1 HEY2 HK2 HLF HOXB9 HPSE2 HRK HS3ST3A1 HS3ST3B1 HTR7 HVCN1 ICAM2 IGDCC3 IGDCC4 IGF2 IGFBP2 IGFL4 IKZF1 IKZF3 IL22 IL5RA ILDR2 INSM1 ISOC1 ITGA7 ITGA8 ITGA9 ITGB3 JPH1 KAT7 KCNAB1 KCNAB3 KCNB2 KCNH4 KCNH5 KCNH6 KCNJ10 KCNJ16 KCNJ2 KCNJ3 KCNK12 KCNK3 KCNN3 KHDRBS3 KIF19 KIF1A KIF26A KIF26B KIF2B KL KLF14 KLK1 KLK11 KPNA2 KRT16 KRT222 KRT25 KRT26 KRT27 KRT31 KRT32 KRT33A KRT33B KRT34 KRT35 KRT38 KRT39 KRT40 KRT9 KRTAP1-5 KRTAP10-11 KRTAP3-1 KRTAP4-1 KRTAP4-3 KRTAP4-5 KRTAP4-9 KRTAP5-10 KRTAP5-2 KRTAP9-3 KRTAP9-4 KRTAP9-9 KRTDAP LCE1D LCN9 LEF1 LGALS13 LGR5 LHFPL6 LHX1 LHX2 LHX6 LILRA5 LILRB2 LILRB4 LILRB5 LIMS2 LMOD1 LOC728392 LONRF1 LPL LPO LRATD1 LRCH2 LRP2 LRRC75A LRRCC1 LRRTM3 LSAMP LSR LTF LY6H LYPD1 LYPD4 LYPD5 LYPD6 LYPD6B LYSMD2 LYZL6 MAG MAL MAL2 MAN1A1 MAP2K3 MAP2K4 MAST4 MCC MCTP1 MCTP2 MECOM MED9 MEF2C MEIOC METRNL MINAR1 MKX MME MMP28 MOS MPHOSPH6 MPO MPP2 MPPED2 MPZL3 MS4A3 MYADML2 MYBPC2 MYCBPAP MYCN MYH1 MYH10 MYH13 MYH2 MYH4 MYL4 MYO10 MYO1D MYOCD MYOD1 MYRIP NACA2 NATD1 NCKAP1L NECAB1 NELL1 NELL2 NEO1 NETO1 NEURL1 NEUROD1 NEUROD2 NEUROG1 NEUROG2 NGFR NIBAN1 NID1 NKX2-1 NKX2-4 NKX6-1 NLGN2 NMU NMUR1 NOG NOS2 NOTUM NPPC NPTX1 NPY NRG1 NRIP3 NTF3 NTN1 NTSR2 NWD2 NXPH2 NXPH3 NXPH4 ODF4 OLIG1 OLIG2 OR11G2 OR1A1 OR1A2 OR1D2 OR1D5 OR1E1 OR1G1 OR2Y1 OR3A1 OR3A2 OR3A3 OR4D1 OR4D10 OR4D2 OR4F21 OR4K1 OR4K5 OR4M2 OR4Q3 OR51B4 OTOP2 OTOP3 P2RX7 P2RY1 PAK1 PALM2AKAP2 PARM1 PCDH1 PCTP PDE1B PDE2A PGLYRP4 PHACTR3 PHOSPHO1 PI3 PIAS3 PIK3R5 PIK3R6 PIMREG PIPOX PITPNA PITPNM3 PKIA PLCL1 PLPPR1 PLXNA4 PLXNC1 PNLIP PNPO POLE POU2F2 PPFIA2 PPM1E PPP4R4 PRCD PREX2 PRICKLE1 PRKG1 PRLR PROK2 PROKR1 PROX1 PRR29 PSD2 PSMD11 PSMD3 PTGER3 PTN PTPRB PTPRD RAB11FIP4 RAB37 RAB40B RABEP1 RAI2 RAMP2 RAP1GAP2 RASSF10 RDM1 REEP1 RELN RGMA RGS6 RGS7 RGS7BP RGS9 RHBDL3 RIC3 RNF222 ROBO2 RORA RP1L1 RPH3A RPL38 RPRML RSAD2 RSPO1 RSPO2 RSPO4 RTN4RL1 RUNDC3A RUNDC3B RUNX1 RXRG RYR1 RYR3 S100A8 S1PR1 SAA4 SACK1G SAMD14 SCN1B SCN4A SCPEP1 SDF2 SDK1 SDK2 SEC14L1 SEC14L5 SEMA5B SEMA6A SEMG2 SERPINA11 SERTAD4 SEZ6 SGCZ SH3GL2 SH3RF3 SHANK1 SHH SHISA3 SHISA6 SIAH3 SIGLEC14 SKAP1 SKOR1 SLC12A5 SLC13A2 SLC13A5 SLC17A7 SLC1A3 SLC22A9 SLC26A4 SLC2A4 SLC30A2 SLC30A3 SLC32A1 SLC43A2 SLC52A1 SLC5A10 SLC60A1 SLC6A1 SLC6A20 SLC6A4 SLC7A10 SLC8A2 SLC8A3 SLFN11 SLFN12 SLFN13 SLFN14 SLFN5 SLITRK3 SMARCA2 SMARCD2 SMTNL2 SNRPB2 SNTB1 SNTG2 SORBS2 SORCS2 SORCS3 SOWAHB SOX5 SOX9 SP6 SPACA3 SPAG5 SPATA22 SPATA31H1 SPDYE4 SPHK1 SPINK1 SPNS2 SPTSSB SRCIN1 SRD5A2 SRRM4 SSTR1 SSTR2 ST3GAL6 ST6GALNAC2 ST6GALNAC5 ST8SIA1 ST8SIA2 ST8SIA6 STAC2 STAT5A STK32A STRIP2 STUM SUSD4 SYBU SYK SYNDIG1 SYNDIG1L SYPL2 SYT10 SYT2 SYT5 TAAR6 TAC1 TAC4 TAL1 TAS2R9 TBC1D3 TBX21 TBX5 TC2N TDRD5 TEKT1 TEKT3 TENM4 TEX2 TG TGFA THBS4 TIMP3 TMED3 TMEFF2 TMEM100 TMEM114 TMEM132E TMEM145 TMEM163 TMEM215 TMEM229A TMEM256 TMEM266 TMEM59L TMEM92 TMEM98 TMOD1 TNFRSF13B TNK1 TNRC6C TOM1L1 TOX TPO TRABD2A TRARG1 TRIM36 TRMT10C TRPV3 TSLP TSPAN12 TSPAN33 TSPOAP1 TTLL11 UBE2QL1 UMOD USH1G USP43 USP6 VAT1L VCAN VGLL2 VSTM2A WFDC2 WIF1 WIPI1 WNK3 WNT16 WNT2 WNT3A WNT9B WSCD1 XKR7 XYLT1 XYLT2 YPEL2 ZBTB16 ZEB2 ZFP3 ZFP37 ZNF214 ZNF287 ZNF30 ZNF324 ZNF385D ZNF462 ZNF512 ZNF536 ZNF594 ZNF595 ZNF624 ZNF780B ZNF830 ZNHIT3
Column: pone.0064954.s009.xls-DHMGs_list-Unnamed_7

Genes (15): CDH19 COL1A1 COL22A1 COL5A1 DNMT1 DNMT3A DNMT3B GAPDH HDAC1 HDAC2 HDAC4 HDAC5 HDAC8 KAT2A KAT2B
Column: pone.0064954.s006.xls-Sheet1-Table_S2_Optimized_primers_used_for_real-time_qPCR
Caption: for real-time quantitative PCR (RT-qPCR) were designed using Primer 5 software and listed in **Table S2**  Optimized primers used for real-time qPCR. (XLS)  Click here for additional data file

Paper: PMC3669213 (part 3 of 3)
